Paper: PMC12356881
Gene lists read by software from the paper's tables and supplementary files (Rummagene). Names were converted to human gene symbols, whatever the organism studied; row order is not kept.

Column: 41416_2025_3064_MOESM1_ESM.docx-2-Gene
Genes (6): ATP2C2, DNAH10, ELOVL3, MCF2L, PABPC4L, TASP1

Column: 41416_2025_3064_MOESM1_ESM.docx-3-Gene
Genes (11): CACNA2D3, CASZ1, CGAS, ECHDC1, GLT1D1, MCIDAS, OSBPL5, SMOC2, SRSF1, ST6GALNAC5, TMEM39A

Column: 41416_2025_3064_MOESM1_ESM.docx-4-Gene
Genes (13): AMPH, BBS9, CGAS, COL26A1, HSPH1, IMPDH1, KATNB1, LMNA, NT5C2, OSCAR, PAFAH1B2, RNF135, SLFN11

Column: 41416_2025_3064_MOESM1_ESM.docx-5-Gene
Genes (6): ACSF3, CA8, DRC7, MCIDAS, MPP7, SLC7A8

Column: 41416_2025_3064_MOESM1_ESM.docx-6-Gene
Genes (13): ABCD4, ARHGAP32, DUSP22, GRIP2, MAP2K4, MAPK8, MAST4, NUCLEOLIN, PCSK9, SSTR3, TMEM169, VSX2, ZNF438

Column: 41416_2025_3064_MOESM1_ESM.docx-16-Gene_s
Genes (6): CTIF, GREM1, MDGA2, POU6F1, PPA2, STARD3

Column: 41416_2025_3064_MOESM1_ESM.docx-16-Closer_effector_gene_identified_in_meta-GWAS_for_that_region
Genes (7): ACAA2, CABLES2, CDKN1A, GREM1, LIMA1, POU5F1B, TET2
